Paper: PMC12546034
Gene lists read by software from the paper's tables and supplementary files (Rummagene). Names were converted to human gene symbols, whatever the organism studied; row order is not kept.

Column: DataSheet1.docx-0-Gene_symbol
Genes (23): ARL2, ARMC10, DNM1L, FIS1, MFF, MFN1, MFN2, MIEF1, MIEF2, MIGA1, MIGA2, MTCH2, MTFP1, MTFR1, MTFR2, MUL1, OMA1, OPA1, PLD6, RAB24, SLC25A46, SPIRE1, STX17

Column: DataSheet1.docx-1-Gene_symbol
Genes (29): ATG12, ATG5, CSNK2A1, CSNK2A2, CSNK2B, FUNDC1, MAP1LC3A, MAP1LC3B, MFN1, MFN2, MTERF3, PGAM5, PINK1, PRKN, RPS27A, SQSTM1, SRC, TOMM20, TOMM22, TOMM40, TOMM5, TOMM6, TOMM7, TOMM70, UBA52, UBB, UBC, ULK1, VDAC1

Column: DataSheet1.docx-3-Gene
Genes (12): BAALC, BBC3, BMP8B, CEBPA, GALR3, GPR153, NPAS3, PRR7, SATB1, TCF7, TNRC6C, TYMS
